Source: Rummagene, which extracts columns of genes from supplementary tables. Genes are given as human symbols even where the study used another organism, and not in the table's order.

Genes (171): SLC39A2, N4BP2L2, ACTN4, GCSH, BAIAP3, TSPAN7, OSM, HSF2, SLX4IP, HSF1, ARHGEF11, CNOT2, NKAIN3, VTI1A, LRP8, SATB2, PITX1, CTLA4, ASPSCR1, ACSF2, HMGCS2, AAMDC, PHC3, CXCL1, APOC3, CD55, APOB, NCLN, CDK5RAP2, CTBP1, SRSF5, ZNF638, LPCAT1, H6PD, RNF13, HSD3B2, ANKRD22, PFKFB3, MAP7, LAPTM4B, PRSS22, ACTB, YPEL5, ANKRD13A, CYP51A1, QSOX1, NACC1, ZNF630, IGBP1, DOC2B, ZC3H14, SLC19A1, SVIP, KEAP1, IMPA2, TNIP1, SLC16A10, BHLHE40, PJA2, SGMS1, CAPZB, TSNAX, KLK15, AK2, ALKBH4, FBXL6, WFDC2, SLC6A4, GABARAPL2, MIER1, DPH1, LRATD1, FARSA, SCAMP1, GJB3, YWHAZ, CLN3, CDX2, SPMIP4, TXLNA, KCNJ13, DOLK, MFAP1, ERAL1, PKP3, RELT, CCN4, LCN2, SLC43A1, MTA2, ROBO1, CFLAR, HPRT1, HNF4G, SLC6A14, CXCL3, RPL13A, CHMP5, CALB2, CXCL6, GMNN, KCTD6, EPG5, AGBL2, CALHM6, TRAF3, PMM2, ANKRD30BL, MED29, SLC39A5, PDK2, BTBD3, CLDN8, CCL25, RPLP0, STK40, CD320, TACSTD2, ARHGEF1, CLDN2, CCNL1, KLF2, WNK4, SOCS3, EPS8L1, C2CD4B, FOSB, MFF, NOSIP, BIRC2, TMEM222, BCL2A1, OGA, NHERF2, AKT1, U2AF2, THAP6, CXCL2, KCNN4, FABP6, DDX5, NMT2, SF1, MYH14, ARPC1A, KCNIP4, RANGAP1, DUOXA2, SELENBP1, MRTO4, DAPP1, PIAS4, TRIM38, ATXN3, EVI5L, WASHC3, FERMT1, GUSB, WDR90, SLC52A2, GAPDH, RPAP1, APOA4, LRRN4CL, IL1A, LSP1, CHI3L1, NSRP1, LAD1, ESPN, B2M
Column: 41467_2018_3766_MOESM17_ESM.xlsx-data-gene_name
Caption: curation methods to extract 274 TSSs/enhancers distinguishing UCa, CDa, and Ctrl groups (Supplementary Data **15**)  Supplementary Data 15

Genes (107): ACSF2, CXCL2, BAIAP3, CALB2, SLC39A5, CD55, VTI1A, KLK15, C2CD4B, CXCL3, MYH14, WDR90, SRSF5, FBXL6, FABP6, TXLNA, HSD3B2, LPCAT1, THAP6, KCNN4, IL1A, RNF13, PHC3, CHI3L1, APOB, CDX2, RPAP1, PFKFB3, AGBL2, ZC3H14, PDK2, DAPP1, NCLN, MIER1, LCN2, CHMP5, ANKRD30BL, ERAL1, CD320, CLDN2, DPH1, GABARAPL2, MFAP1, OSM, ATXN3, KCNJ13, ARHGEF11, OGA, ROBO1, CTLA4, B2M, N4BP2L2, CCNL1, DOC2B, HNF4G, SLC6A14, KCTD6, CNOT2, HSF1, TNIP1, ZNF630, WASHC3, EVI5L, TRIM38, SOCS3, APOC3, NHERF2, KLF2, DOLK, SVIP, CLN3, SLX4IP, H6PD, KEAP1, LRATD1, EPG5, CCL25, BHLHE40, NSRP1, ANKRD22, ESPN, WFDC2, STK40, TMEM222, PITX1, GJB3, RELT, RANGAP1, TSPAN7, PKP3, LSP1, U2AF2, NACC1, CLDN8, ALKBH4, DDX5, ZNF638, DUOXA2, LRP8, CFLAR, EPS8L1, KCNIP4, APOA4, CTBP1, NKAIN3, HMGCS2, BCL2A1
Column: 41467_2018_3766_MOESM18_ESM.xlsx-qPCr_primers-Unnamed_3
Caption: 7b, right panel. We were able to design and validate qPCR primers corresponding to **16**  Supplementary Data 16

Paper: PMC5916929
